Paper: PMC6756662
Gene lists read by software from the paper's tables and supplementary files (Rummagene). Names were converted to human gene symbols, whatever the organism studied; row order is not kept.

Column: gox-7-e2339.nxml--Gene_symbol
Caption: because of the high clinical relevance of their biological functions (http://www.ncbi.nlm.nih.gov/pubmed/), (http://www.ncbi.nlm.nih.gov/pubmed/gene, http://www.uniprot.org; Table **8**)  List of 6 Proteins Selected for Validation Testing by IHCCOL14A1HPSERPINA1PPLANXA5VCL
Genes (6): FLNA VCL EPCAM DPT COL2A1 HP

Column: gox-7-e2339.nxml--Gene_Symbol
Genes (6): HP ANXA5 SERPINA1 COL14A1 PPL VCL
